Paper: PMC9108696
Source: Rummagene, which extracts columns of genes from supplementary tables. Genes are given as human symbols even where the study used another organism, and not in the table's order.

Column: DataSheet_1.docx-1-Gene_Symbol
Caption: one unit of compatible packed red blood cells (RBCs) mixed with a priming solution (**Supplementary Table 1**)  Click here for additional data file
Genes (7): FOS, HMGB1, HMOX1, IL6, JUN, PPIA, TLR4

Column: fimmu-13-849742.nxml--Gene_name
Caption: no significant fold change in HO-1 (P = 0.2293) and HMGB1 (P = 0.446; **Table 3**)  Expression of genes in tissue measured using qPCRFOSIL-6JUNTLR4HO-1HMGB1
Genes (6): FOS, HMGB1, HMOX1, IL6, JUN, TLR4
